Source: Rummagene, which extracts columns of genes from supplementary tables. Genes are given as human symbols even where the study used another organism, and not in the table's order.

Genes (17): ATM BRCA2 TP53 NF2 PIK3CA CYP2D6 SETD2 BRAF NRAS MUTYH AKT1 PTEN CDH1 APC CD274 MET KRAS
Column: oyae298_suppl_supplementary_table_s1.docx-0-Unnamed_0

Paper: PMC12311280
